Gene lists read by software from the paper's tables and supplementary files (Rummagene). Names were converted to human gene symbols, whatever the organism studied; row order is not kept.

Genes (9): GAPDH, SCD, CCDC3, BTG2, APOBEC3C, CORO1A, ACBD4, TCEAL1, LRP10
Column: pone.0052172.pdf-0-Gene

Paper: PMC3528779
